Paper: PMC5499209
Source: Rummagene, which extracts columns of genes from supplementary tables. Genes are given as human symbols even where the study used another organism, and not in the table's order.

Column: ncomms15107-s9.xlsx-Supplementary_Data_8-Unnamed_1
Caption: Supplementary Data 8CRIS Classifier
Genes (547): PID1, ZIC2, BMP2, FAM3D, FOXD2, TGM2, ST6GALNAC1, PELI2, MUC2, CKAP4, PRAC1, RNASE4, HOXD1, MUC4, AGR3, CASP1, GSTO2, PRAP1, DHRS9, PALLD, GDPD5, SLC29A4, XPNPEP2, DAB2, BIK, GPER1, S100A3, DNASE1, PLBD1, KRT23, GJC2, FAM174B, AQP1, NRCAM, GPR15LG, N4BP2L1, NOXO1, HSPA12A, SNRPN, MUC17, SYT7, CELSR3, HOXA10, PYGB, CES2, ASCL2, FGF20, EFHD1, TMEM176B, ADH1C, ALKAL1, LYSMD2, RNF144A, CAPN8, NAPRT, AHNAK, LMO4, MX1, SULT2B1, FHL2, SGPP2, MECOM, PCSK1, PHACTR3, HEPACAM2, NMNAT3, MLXIPL, DLL1, PROM2, VAV3, TNNC2, KLF5, L1TD1, RHOB, HYAL1, SLC26A3, ELAPOR2, SLC5A1, PTER, DMKN, DEFB1, RAD21, C2, TMEM45B, GDPD3, CALB2, GADD45G, PLTP, TM4SF1, ASPSCR1, SLC40A1, CLIC5, HSD11B2, C4BPA, ATP10B, HLA-B, TLE1, MX2, NCOA7, CAPN12, LEMD1, NELL2, KIT, IL1R2, CXCL1, PSG4, ZNF503, ALDOB, C6orf15, H2AC6, GRAP, PROCR, ETV5, TSPAN33, TCEAL3, SIPA1L2, NKD1, SLC46A3, CDX2, PTGER4, FAM3B, PTGR1, ADORA2B, VSIG2, EIF4E3, AGT, GUCY2C, SOSTDC1, LIPG, PACSIN3, CYTH2, GPC3, QPRT, TRNP1, DKK1, LARP6, SLC35D3, F3, MAP1LC3A, MT1E, LMTK3, EPDR1, FGGY, WFS1, GGT6, PSG1, IYD, PFKP, SNURF, CNTNAP2, DPEP1, TMEM171, GSTA1, MSLN, CLIC6, PIGR, AGR2, AHNAK2, OLFM4, SAMD5, AKR1B1, CYFIP2, LHFPL7, PSG3, NANOS3, EPSTI1, CAB39L, CDHR1, HSPA1A, SLC30A2, HMGCS2, CLIC4, KRT80, MLPH, ENO2, ANGPTL4, PMEPA1, ABHD12B, HRCT1, H2BC5, ACSM3, PLA2G2A, FBP1, S100A16, SCRN1, SLAMF6, KCNS3, NPW, SCGB2A1, BCAS1, PYCARD, PLAAT4, NKD2, SOCS2, STMN3, IRF9, NFAT5, IFI6, MUC12, VSNL1, TLE2, FOXQ1, SLPI, LRP3, MRAP2, GLRX, FXYD2, KRT6A, SLC3A1, SERPINB5, HBA2, SLC1A7, PLOD2, RIMS3, VLDLR, TRIM7, NFE2, HACD1, LGALS9, CES1, TMEM176A, S100A4, FTH1, IRX5, HES4, PLAAT3, CDC42EP5, SLC2A3, CD99, PTPRO, TFF1, PTK7, CSAG1, HES2, CYP2S1, KHDRBS3, DIPK1B, TPSG1, ERP27, LACTB2, NT5E, CBX2, MYADM, NCALD, NOTUM, PGM1, SCG5, CMBL, ITLN1, SYT13, VSTM2L, KLK6, ZNF256, SYTL2, RASEF, RNF186, ABTB3, GYG2, ADH1A, SLC39A2, KCNMB4, TCN1, CYB5R2, AQP8, TNFRSF6B, AZGP1, GCNT1, MALL, SCNN1A, TRIM54, ALDH4A1, KRT20, RAB27B, ADGRG7, ST3GAL1, LGR6, PPP1R14C, FAM107B, GCNT3, BEX3, TACC1, EDN1, DKK4, CD163L1, LRRC26, LDHB, EPAS1, GSDMB, PLA2G3, CHST4, TOX2, SH3BGRL, ARHGAP23, CHST13, OXGR1, HSD17B2, CAPN9, MGST1, GK, AFAP1L2, DMBT1, LAPTM4B, CHN2, LEFTY1, CCNO, SERPINE2, IQGAP2, TESC, PSG9, HOXA9, MT1X, EPHB3, CAPN13, FOXA1, APOA2, TENT5C, SLC16A9, CLYBL, CERK, SNORC, KLK12, CA12, ABCC2, SPDEF, FOLR1, IFI27L2, SORBS2, FXYD3, CXCL16, REG1A, NPTX2, BMP4, PODXL, MACROH2A2, AUTS2, FYN, ARHGDIB, PNMA2, MESP1, UGT2B11, ENTPD8, COTL1, ZNF518B, TM4SF5, TSPOAP1, KRT17, UCP2, ARID3A, PKDCC, PROM1, ANXA13, IFIT3, CA9, REP15, KLK1, DDC, MT2A, ARHGAP44, RARRES2, KLF2, CLDN2, BCL2L15, NBL1, LIMCH1, REG1B, AMACR, FGFBP1, TFAP2C, CRYL1, IGFBP2, SMARCA1, FOXC1, DOCK11, TM4SF4, CYP4X1, HCAR1, MAP7D2, TRIM29, KLF9, INS-IGF2, SKAP1, RPRML, ALDH3A1, THNSL2, SPAG1, F10, PRSS23, SESN1, FLNC, ATOH1, WDR54, ADM, KLF4, CA2, MT1F, PAG1, GZMB, CFD, MUC20, RTL8A, TSPAN13, IFITM1, SERP2, VENTX, ODAM, CTSA, REG4, VWCE, IRS2, PDZK1IP1, TFF3, VANGL2, FMO5, ALDH1B1, PRSS33, ADAMTSL2, PCDHB2, COL17A1, VGF, IRS1, CCN6, IGF2BP3, WFDC2, ID3, QSOX1, ST3GAL4, FOXD1, STING1, MERTK, TNFRSF19, S100A9, VWA5A, ASB9, DCBLD2, AKR1C3, ST6GAL1, PTPRR, CNN3, NES, NPSR1, APOLD1, CKMT2, RAMP1, ZNF704, ALDH1L1, GRM8, WNT11, CYP2W1, DNAJC15, ALDH1A1, ANKRD37, SERPINA1, STAMBPL1, LIME1, C2CD4B, REPS2, FZD9, BEX2, PDX1, NPC1L1, CDR2L, NR2F1, TXNIP, AMT, BCAS4, TCEAL8, UGT1A10, SLC39A8, SEMA6A, LGALS3, LY6G6D, SERPINB6, PPP1R1B, OTC, SFTA2, UGT2B7, KLK10, LAMA5, PPP2R2C, PHYHIPL, SPINK4, CGNL1, MMP7, MYEOV, C3orf70, GPR37, SLC7A7, ETS1, TMPRSS3, IRX2, NFIC, NOX1, FCGBP, TUBB3, C12orf56, FNBP1, PNLIPRP2, UGT1A6, TCIM, MTMR11, FRAS1, ZG16, LXN, A1CF, PHLDA1, TCEAL9, DMRT2, CTSE, OASL, PIGZ, ADAM19, KCNN4, CDH17, PCSK1N, IRF7, DYNC1I1, CLCA1, PTMS, IGDCC4, ALCAM, CEACAM7, CAVIN1, SLC9A2, RGMB, SLC7A8, IRF8, ITGA3, ARSD, FGFR3, CCND2, NUPR1, AMOT, C1orf115, GAD1, CEACAM6, GPSM1, TENT5A, SLC28A2, FREM1, AKR1C4, HOXD11, MGMT, CLIC3, ACE2, CEACAM5, SLC35F2, XK

Column: ncomms15107-s15.xlsx-Supplementary_Data_14-Unnamed_2
Caption: Supplementary Data 14Sample set enrichment analysis of ligands/receptor pairs' expression in CRIS classes
Genes (29): ACVR1, EPHA1, TNFRSF1A, ERBB3, EPHA4, TNFRSF6B, NOTCH2, IL1R2, IL6ST, EPHA8, BMPR1A, ACVR1B, EPHB3, BMPR2, TNFRSF10B, IGF2R, TNFRSF10A, NOTCH3, FGFR3, TNFRSF14, TNFRSF10D, EPHB4, EGFR, TNFRSF11B, NOTCH4, FGFR4, EPHA2, IL2RG, LEPR

Column: ncomms15107-s19.xlsx-Supplementary_Data_18-Unnamed_2
Caption: Supplementary Data 18Gene pairs for CRIS-TSP and CRIS-NTP80 classifiers
Genes (79): PDZK1IP1, SLC5A1, MALL, AGT, MUC12, CEACAM7, IFIT3, NMNAT3, CKMT2, MUC4, ST6GAL1, AGR3, PTK7, MUC2, PLTP, DIPK1B, FYN, TNNC2, FCGBP, FGGY, SLC26A3, RAB27B, SERPINB5, GUCY2C, PRSS23, VANGL2, TMEM176A, SPINK4, COL17A1, CALB2, KLK1, AKR1C3, TRIM7, KLK6, ARHGAP23, AMT, LARP6, NKD1, SLC46A3, MAP7D2, CDR2L, BCAS1, TRNP1, HEPACAM2, CTSA, GCNT3, TMPRSS3, MRAP2, NES, CLIC3, SLC3A1, MX2, LAMA5, ASCL2, ALDH4A1, REG4, CYP4X1, PPP2R2C, ATOH1, KRT23, KLK10, AHNAK2, TCN1, CDHR1, TESC, TSPAN33, S100A4, MLPH, CES1, ACSM3, DPEP1, GGT6, IL1R2, IRF9, CAVIN1, ERP27, CAB39L, CRYL1, NOTUM
